Gene lists read by software from the paper's tables and supplementary files (Rummagene). Names were converted to human gene symbols, whatever the organism studied; row order is not kept.

Genes (11): KCNK13, KCNK1, KCNK2, KCNK3, KCNK6, KCNK5, KCNK4, KCNK10, KCNK12, KCNK9, GAPDH
Column: JGP_201812179.nxml--Name
Caption: 60°C for 1 min, 40 cycles. The primer sequences and data are shown in **Table 1**  Primer listTREK1TREK2TASK1TASK2TASK3THIK1THIK2TWIK1TWIK2TRAAKGAPDH

Paper: PMC6279358
